Gene lists read by software from the paper's tables and supplementary files (Rummagene). Names were converted to human gene symbols, whatever the organism studied; row order is not kept.

Genes (948): A2M ABCC5 ABHD14A ABL1 ABLIM1 ABLIM3 ACAA1 ACKR1 ACOT7 ACSF2 ADAM8 ADAMDEC1 ADD3 ADGRA2 ADGRG1 ADGRL2 ADM ADRA2A ADRM1 AGBL5 AIMP2 AKAP11 AKAP7 AKT3 ALAD ALDH2 ALDH6A1 AMBP ANG ANKEF1 ANKRD12 ANP32B ANP32E ANXA6 ANXA7 AP2B1 AP3M2 APLP1 APLP2 APOBEC3A APOBEC3B APOBEC3C APOC1 APP APPL1 APPL2 AQP1 AQP9 ARB2A ARFGAP3 ARHGAP11A ARHGDIB ARHGEF12 ARHGEF3 ARHGEF9 ARID5B ARL6IP5 ARPC1B ARRB1 ASMTL ASPM ATM ATMIN ATP1A1 ATP1B3 ATP2B4 ATP5F1B ATP5MF ATP9A AURKA AURKB AZGP1 AZIN1 BANF1 BBIP1 BBOF1 BBS1 BBS10 BCKDHB BCL2A1 BEX3 BHLHE41 BIRC5 BLM BNIP3L BOP1 BORA BRCA1 BRD1 BRIX1 BSPRY BTD BTG2 BUB1 BUB1B C11orf71 C16orf95 C17orf75 C1R C1RL C1S C3 C6 C6orf120 C7 CACNA1A CACNB2 CADPS2 CAMK1 CAMP CAND1 CAPN2 CAPZB CASD1 CASQ2 CAST CAV1 CBX3 CBX5 CBX6 CBX7 CBX8 CBY1 CCDC25 CCNA2 CCNB2 CCND2 CCNE1 CCNE2 CCNF CCNG1 CCNI CCSER2 CCT2 CCT4 CCT8 CD164 CD200 CD34 CD44 CD74 CD79A CDC14B CDC20 CDC25A CDC25B CDC25C CDC37L1 CDC45 CDC50B CDC6 CDC7 CDCA8 CDH5 CDK1 CDK5R1 CDKN3 CENPA CENPE CENPF CENPI CENPM CEP55 CEP57 CFAP20 CFL1 CHAF1A CHAF1B CHD7 CHMP5 CHPF2 CHSY1 CIAO2B CIDEA CIRBP CITED2 CIZ1 CKAP2 CKS1B CKS2 CLMN CLN5 CLSTN1 CLU CLUL1 CMC2 CNN2 CNN3 COL1A1 COL6A2 COL8A2 COQ4 COX17 COX6A1 COX7B COXFA4 CPE CPZ CREBL2 CRIM1 CRK CRTC3 CRY2 CSDE1 CSE1L CSF1 CSGALNACT1 CSRP1 CST3 CTDSP1 CTIF CTPS1 CTSL CTSO CTSV CUL4B CX3CR1 CXCL12 CXCR2 CYTL1 DBF4 DDX24 DEAF1 DECR2 DENR DEXI DGKA DHCR7 DHFR DHRS7B DHX40 DICER1 DIRAS3 DIXDC1 DKK2 DLGAP5 DLX2 DNA2 DNAJA1 DNAJB4 DNAJC16 DNAJC9 DNMT3B DONSON DPAGT1 DPM1 DPT DSCC1 DSN1 DTL DUSP12 DUSP6 DYNLL1 DYRK2 E2F1 E2F4 E2F8 EBP ECI2 ECM2 ECT2 EEF1A2 EEF1E1 EEF2 EFCAB14 EHD2 EIF2AK1 EIF2B5 EIF3F EIF3L EIF4B EIF4EBP1 EIF6 ELF1 ELMO1 ELN ELOC EMC6 EMC9 EMP1 ENG ENO1 ENPP2 EP300 EPB41L2 EPHA3 EPHX2 ERCC6L ERP29 ESD ESPL1 EVX1 EXO1 EXOSC2 EXOSC9 EXPH5 EZH2 F3 F8 FADD FAM117A FAM174B FANCA FANCG FANCI FARS2 FARSA FAT1 FBLN1 FBLN5 FBXO5 FBXW4 FCGBP FDXR FEN1 FGGY FHIT FHL3 FIBP FIRRM FMO5 FMOD FNDC3A FOXM1 FRY FSCN1 FTL FTO FUT1 FXYD1 FXYD2 FZD1 GALC GATA6 GEMIN2 GGH GGT5 GINS1 GINS2 GINS3 GINS4 GLB1L GLUD1 GMNN GMPR GMPS GNAI2 GNG12 GOLM1 GOLPH3L GPD1L GPSM2 GSDMB GSN GSTO1 GSTP1 GTF2E1 GTPBP3 H1-0 H2AX H2AZ1 H3C4 H4C3 H6PD HACL2 HADHA HAMP HBEGF HBP1 HDHD3 HEG1 HJURP HLA-E HMGN1 HMGN3 HMMR HNRNPA0 HOMER3 HPRT1 HRAS HSD17B10 HSP90AA1 HSPA2 HSPB1 HSPD1 HTATIP2 HTATSF1 IARS1 ICAM1 ID1 IDI1 IFI27 IFI44 IFT140 IFT46 IGBP1 IGF1 IGF2R IL17B IL20RA ILK INPP1 INTS9 IPO4 IQCB1 IQGAP1 IRF9 ISCU ISG15 ITGA2B ITGAE ITGBL1 ITM2B ITPR1 JAK1 JMJD4 KANK1 KAT8 KCNK12 KCTD12 KDM4A KDR KIF11 KIF13B KIF15 KIF18A KIF18B KIF20A KIF23 KIF2C KIF4A KIFC1 KLF4 KLHL9 KNTC1 KPNA1 KPNA2 KRT10 KRT23 KYAT3 LAGE3 LAPTM4B LAS1L LDB2 LEMD3 LETM1 LHFPL6 LIG1 LIMA1 LIMCH1 LMBRD1 LMNB2 LMO2 LONP1 LOXL1 LPAR6 LPCAT1 LPCAT3 LRFN4 LRIG1 LRP5 LRRC59 LRRN3 LSM1 LTF LTN1 LUC7L3 LYZ MAB21L1 MACF1 MAD2L1 MAP2K5 MAP3K6 MAP7D1 MAPRE1 MARCHF8 MBNL1 MBNL2 MCFD2 MCM2 MCOLN1 ME1 ME2 MED16 MED27 MEF2C MEIS2 MELK MEOX1 MEX3D MFAP4 MFN1 MIA2 MID2 MKI67 MMP1 MMP12 MN1 MNAT1 MNMIP1 MORF4L2 MOXD1 MPHOSPH9 MPV17 MRFAP1L1 MRPL11 MRPL13 MRPL15 MRPS10 MRPS14 MRTFA MSH6 MSX2 MTERF3 MTSS1 MTUS1 MTX2 MXD3 MXI1 MYBL1 MYBL2 MYBPC1 MYH10 MYL6 MYO1F MZT2A MZT2B N4BP3 NACA NARF NAV2 NAV3 NBEA NCAPG NCAPG2 NCAPH NCF2 NCOA1 NCOA3 NCSTN NDC80 NDST1 NDUFA10 NDUFB2 NDUFS5 NDUFS6 NEFL NEIL3 NEK2 NEMP1 NF1 NFKB1 NFS1 NFYC NHERF1 NIBAN1 NIPSNAP2 NKAIN1 NKIRAS2 NLRP3 NLRX1 NME1 NMU NOL11 NOP56 NOSIP NOTCH2 NPAT NPBWR2 NPC2 NPM1 NPPA NPR1 NR2F6 NR3C2 NUDT1 NUP107 NUP155 NUP98 NUSAP1 OASL OBI1 OIP5 OLFML3 OMD ORC6 OS9 OSBPL1A OSBPL3 OSER1 P2RY13 P3H3 PARP2 PARP3 PBK PCBP1 PCK2 PCLAF PCNA PCOLCE PCSK7 PDCD10 PDCD5 PDGFD PDIA4 PDLIM1 PDLIM5 PDXK PDZRN3 PELI2 PER1 PER2 PER3 PEX12 PFKFB3 PGS1 PHC2 PHF10 PHF2 PHF3 PHLDA2 PHLDB1 PIAS1 PIGV PIK3R1 PIMREG PIP PIR PKMYT1 PKP2 PLA2G7 PLAAT1 PLCD1 PLIN2 PLK1 PLK4 PLPP3 PLVAP PMM2 PNN PNPLA2 PNPLA4 PNRC1 PNRC2 PODNL1 PODXL POLA2 POLQ POLR2H POP1 POP7 POU2F3 PPARG PPFIA1 PPFIA4 PPL PPP2R5C PPP3CC PPP4R2 PRC1 PRKCH PROS1 PRPF31 PRPF8 PRR5L PSD4 PSMA7 PSMB3 PSMB5 PSMC1 PSMC3IP PSMD12 PSMD14 PSMD2 PSMD7 PSRC1 PTGER3 PTGIS PWP1 PXMP2 PYCR1 PYGM QDPR RAB20 RACGAP1 RACK1 RAD51AP1 RAD54B RAD54L RAE1 RAI2 RAMP1 RANBP1 RANBP17 RAPGEF4 RARB RBBP7 RBM23 RBM28 RBPMS RECQL4 RERGL RETSAT RFC4 RFC5 RFWD3 RGR RGS10 RGS5 RNASEH2A RNF139 RNF38 RPA3 RPL13A RPL15 RPL22 RPL3 RPS25 RPS6 RPS6KA2 RPS6KB2 RRAS2 RRBP1 RRM1 RRM2 RWDD2B S1PR1 SAC3D1 SAP18 SAV1 SAXO6 SCAF8 SCRIB SDC3 SDF2L1 SDHD SDS SEC61G SELE SEMA3C SEMA3E SENP6 SEPTIN10 SEPTIN4 SERINC1 SERPINE2 SERPINF1 SERPING1 SESN1 SETD6 SETMAR SF3A3 SFRP1 SFRP4 SH3BP4 SH3GLB1 SHCBP1 SHFL SHMT2 SIK3 SIRT1 SIRT3 SIVA1 SKP2 SLBP SLC15A1 SLC16A3 SLC17A9 SLC19A1 SLC25A12 SLC25A5 SLC26A3 SLC35A1 SLC35B1 SLC39A4 SLC9A1 SLIRP SLIT3 SMARCA2 SMC4 SNAP23 SNRK SNRPG SNX5 SOD1 SORBS1 SORL1 SOX18 SPAG5 SPARC SPARCL1 SPATA2L SPC25 SPDL1 SPP1 SPRED2 SPRY1 SQLE SRPRA ST6GAL1 STAG2 STAT1 STAU1 STIL STK26 STX16 STX4 SUN2 SWAP70 SYNC SYNE1 SYNE2 SYNE3 SYNPO TACC2 TACC3 TACO1 TAF11 TAF12 TAF2 TALDO1 TAOK3 TBC1D30 TBC1D8 TBCD TCF7L1 TEDC2 TENT4A TFRC TGFB3 TGFBR2 TGOLN2 TIAM1 TIE1 TIMCC TIMM17B TIMP3 TJP1 TK1 TLN1 TLR3 TMA7 TMC5 TMED2 TMEM106C TMEM123 TMEM127 TMEM156 TMEM160 TMEM208 TMEM243 TMEM258 TMEM50A TMEM97 TMPRSS3 TMSB15A TNFRSF11B TNFSF12 TNIP1 TNKS TNN TNNT1 TNS2 TOB2 TOGARAM1 TOMM40 TOMM6 TOMM70 TOP2A TOP6BL TOPBP1 TOR1AIP1 TPX2 TRAIP TRAPPC2 TRIAP1 TRIP10 TRIP13 TROAP TSEN34 TSPAN13 TSPAN7 TTC28 TTK TUBA1B TUBA1C TUBB3 TXN TXNIP TXNRD1 TYMS UBE2C UBE2L3 UBE2O UBE2S UBE4A UBL3 UCKL1 UFL1 USP4 USP48 UVRAG VAMP2 VARS1 VDAC3 VIPR1 VMP1 VPS11 VPS13D VPS51 VRK1 VTCN1 VTI1B VWA5A VWA8 VWF WASF2 WASHC4 WDR12 WDR37 WDR41 WDR6 WDR83OS WLS WNK1 XPOT YEATS2 YTHDF1 YWHAZ ZBTB16 ZBTB18 ZBTB20 ZC3H14 ZDHHC13 ZER1 ZFP36L2 ZFPM2 ZMYM4 ZNF106 ZNF175 ZNF189 ZNF423 ZNF468 ZNF544 ZNF629 ZWINT ZXDC ZYX
Column: mmc6.xlsx-Spl_Table_6_breast_er__her2-_un-Genesymbol
Caption: Supplementary data 6

Genes (132): ACACA ACP2 ACTG1 ACTR10 AMZ2 ANXA1 APOLD1 APRT ARHGAP45 ARHGEF11 ARHGEF18 ATG13 ATP13A1 BPI BTN2A2 BTN3A1 BTN3A3 CASP8 CCDC86 CFAP20 CHAF1B CHP2 CR2 CSNK1A1 CSNK2A1 CTNNBL1 CXCL8 CXCR3 CYP46A1 DCTN2 DENND3 DNAAF1 DNAAF5 DNASE2 DPAGT1 EDN2 EEF1B2 EIF2AK2 EIF2AK3 EIF2S1 EIF3E EPO EPS15L1 FAM120A FASN FERMT2 FGF7 GIPC1 GMFB GPR20 GPX7 HBB HMMR HPS5 HUWE1 IL6 IMPDH2 IQCE ITGAL KCNJ6 KCTD2 LAG3 LILRA1 LUZP1 MAZ MSMB MYL6 MZT2A NCAPD2 NPLOC4 NXF1 OAS1 P2RX5 PAAF1 PARP12 PAXIP1 PNPLA6 POLR1G PPM1H PSTPIP2 PTGS2 RAB8A RAG2 RECQL5 RGS13 RIPK2 RMDN3 RND3 RNF114 RPL26L1 RPL27 RPL3 RPL35A RPL36 RPL7 RPS15A RPS27 RPS3 RPS3A RUNDC3A SHFL SIGLEC8 SLC29A1 SLC37A1 SLC37A4 SMURF1 SNX27 SP140 SP140L STARD5 SYNE1 TAPBP TESPA1 TGOLN2 TIMCC TLR3 TMPRSS3 TNP2 TOMM7 TRIM14 TRIM22 UBE2L6 UBE4A UNC93B1 USP1 WARS1 WDR74 ZBTB48 ZFPM2 ZNF335 ZNF783 ZYX
Column: mmc7.xlsx-Spl_Table_7_breast_basal_untrea-Genesymbol
Caption: Supplementary data 7

Genes (236): ACYP2 ADAMDEC1 ADCY9 ADGRL1 ADPGK AFF4 AHNAK2 ANKRD22 ANKRD50 AP1M2 ARHGAP25 ASH1L ATP8B1 BABAM2 BCKDK BIRC6 C1QA C1QB C5orf24 CAMSAP1 CAP1 CARD10 CARD16 CCDC28A CCR5 CD274 CD3D CD55 CD74 CDC50A CHST14 CHST15 CLIC2 COG1 COL5A3 CPEB2 CSE1L CXCL10 CXCL13 CXCL9 CYBB CYTH3 DAG1 DAPP1 DCUN1D5 DIP2B ELMOD2 ENO2 ERAP1 FAM174A FAU FHL2 FKBP14 FLNB FNIP1 FNIP2 GABBR1 GBP1 GBP5 GCH1 GLI3 GNAQ GPR171 GPRC5A GSDMB GZMK HAVCR2 HIP1 HLA-DMA HLA-DMB HLA-DOB HLA-DPA1 HLA-DPB1 HLA-DRA HLA-E HM13 HP1BP3 HSPB1 HSPB8 IDO1 IGFBP2 IGFBP5 IGIP INAFM1 IRF8 ITGA5 ITGB1BP1 ITGB5 KCTD15 KIAA1191 KLHL36 KLHL42 KPNA6 KRT80 LAMB2 LCOR LEO1 LEPROT LTBP2 LYZ MAFK MAGI2 MAPRE1 MARVELD1 MCOLN2 MDH1 MEPCE MIGA1 MLXIP MMRN2 MPPE1 MR1 MRFAP1 MRPS2 MS4A6A MXRA8 MYO1C NACC2 NAF1 NBDY NFIC NME6 NPNT NR1D2 NSRP1 NUFIP2 NXN OCIAD1 P4HA1 P4HA2 PCID2 PDCD2L PDE3A PDE4B PDLIM7 PHF12 PHLDB1 PHLDB2 PIK3AP1 PLA2G12A PLA2G7 PLAAT4 PMEPA1 PMP22 POLR2G PPEF1 PPP2R2C PSMA7 PSMB10 PSMB8 PSME2 PTGFRN PTGR1 PTPA PTPRC PURB PXDN RAB11FIP5 RABL6 RALGPS2 RASAL2 RASEF RBAK RBMS3 RELL1 RESF1 RFLNB RGS1 RRS1 SDC1 SDF4 SEMA6D SH3BP4 SH3GL1 SH3PXD2A SHARPIN SHROOM1 SIAE SIT1 SLAMF7 SLC41A1 SLC4A11 SLC4A2 SMAD1 SMAD5 SNX9 SPAG1 SPNS1 SPOCK1 SRSF7 SSR1 SURF4 SVIP SYDE1 TAP1 TENT5C TGFB1I1 TGFB3 TIMM23 TMEM250 TMEM258 TMEM33 TMEM59 TMEM65 TMEM69 TNFAIP3 TNFRSF12A TNFSF13B TNRC18 TNRC6C TNS4 TOR1B TRIM38 TSHZ3 UBAP1 UBE2L6 UBE4B URGCP USP31 WARS1 WDR5 WDR82 WLS ZBED2 ZBTB7A ZC3H13 ZFP3 ZKSCAN1 ZMYM6 ZNF12 ZNF362 ZNF532 ZNF654 ZNF689 ZNF704 ZNF84
Column: mmc4.xlsx-Spl_Table_4_breast_basal_chemo-Genesymbol
Caption: Supplementary data 4

Genes (516): AAK1 ABHD17B ABL1 ACKR3 ACOX2 ACYP2 ADGRL1 AEBP1 AFF4 AGAP3 AGO4 AIF1 AIM2 AKT1 AMMECR1L ANKRD40 ANKRD50 ANO1 AP1M2 APEH APOD AQP3 ARF6 ARHGAP1 ARID1B ARPP19 ASAP1 ASH1L ATF7IP ATP5F1D ATP6V0C ATPAF1 B2M B3GALNT2 BAG3 BCKDK BCL9L BHLHE40 BIRC6 BLOC1S4 BOD1L1 BOLA3 BRD10 BRD4 CA12 CABLES2 CAMTA2 CAPZB CBLL1 CBX5 CCAR1 CCDC167 CCDC97 CCN1 CCNL2 CD247 CD248 CD274 CD3D CD48 CD55 CD69 CDH5 CDT1 CHD1 CHD8 CHST14 CHST15 CLIC2 CLIP3 CLK4 CMIP CNBP CNN1 CNN2 CNOT12 COG1 COL13A1 COL15A1 COL18A1 COL1A1 COL3A1 COL4A1 COL5A1 COL5A3 COL6A1 COL6A2 COL6A3 CPNE2 CREB1 CRK CSE1L CSPP1 CTSD CTSS CUL7 CXCL10 CXCL9 CXXC5 CYTH3 DAPP1 DBNDD1 DCAF16 DCTN1 DCTN4 DDX6 DGKQ DHX30 DIAPH1 DISP1 DNAJC14 DNAJC5 DNM1L DPM2 DRC9 DSTYK DUSP3 EBPL ECE1 ECM1 EDNRA EFNA3 EHD2 EIF2AK4 ELMOD2 EMP1 ENG ENO2 ENPP1 EP300 EPC2 ESYT1 ETV6 EVI2A FAM110A FAU FHOD1 FKBP10 FLNB FLVCR1 FNIP2 FOXF2 FOXK1 FRMD4A FRMD8 G6PD GABBR1 GADD45B GAS1 GEMIN5 GEMIN6 GGTA1 GIMAP2 GJC1 GK5 GLG1 GLI3 GLRX GMFG GNA11 GNAQ GPR171 GPR176 GPR34 GPR65 GPRC5A GRAMD1A GRPEL2 GSK3B GSKIP GXYLT1 GZMA HDLBP HECTD3 HERPUD2 HIP1 HIPK2 HK1 HLA-DMB HLA-DPB1 HLA-DRA HMCN1 HMGCR HNRNPM HNRNPU HOXC6 HP1BP3 HSPG2 IAH1 IDH3G IFT54 IGF1R IGSF9 ILK INAFM1 INAVA ING5 IRAG1 IREB2 IRF2BP2 IRF2BPL ITGA5 ITPR3 KANSL1 KCTD1 KCTD15 KCTD18 KCTD20 KCTD3 KDM5B KIAA0319L KIAA1143 KIAA1191 KIAA1217 KIF3B KIFBP KIZ KLF9 KLHL24 KLHL36 KLHL42 KMT2D KPNA6 L3MBTL2 LAMA4 LAMB1 LAMB2 LAMC1 LAMTOR4 LCOR LEO1 LEPROT LFNG LIX1L LOXL2 LRRC58 LRRC8A LSM10 LTBP2 LTBP4 LYZ LZTS2 MACROH2A2 MAFK MAGOH MAGT1 MAP7D1 MAPK3 MARVELD1 MBD3 MCC MCEE MCM8 MDM4 MEAK7 METTL16 MEX3D MGAT4B MICAL2 MLLT1 MLXIP MME MMP14 MMRN2 MN1 MRFAP1 MRPL1 MRPL47 MSRB3 MTLN MTR MYH10 MYO1C MYO1D NACC2 NAF1 NEO1 NFATC3 NFIC NFIX NHSL1 NIBAN2 NID2 NLGN4X NOPCHAP1 NOTCH3 NPNT NR1D2 NSMCE2 NSRP1 NUAK1 NUCB1 OLFML2A OSBPL5 P4HA1 P4HA2 PAIP2 PAK3 PAPSS2 PCDH7 PCED1A PCOLCE PDCD2L PDCD7 PDE4B PDGFB PDLIM7 PDPK1 PDPN PHAX PHF12 PHLDA1 PHLDA2 PHLDB1 PHLDB3 PIP4K2B PKD2 PLA2G7 PLEK PLOD1 PLXDC1 PLXNB1 PMEPA1 PMP22 POLR2E POLR2G PPEF1 PPP1R15B PPP2R2C PPRC1 PRDM15 PRICKLE2 PRRC1 PRRC2A PRRC2B PSMA7 PSMB10 PSME2 PTBP1 PTGFRN PTGR1 PTOV1 PTPA PTPRS PXDN RAB40C RAD23A RAD23B RAI1 RALGAPA2 RAVER1 RBAK RBMS3 RBPMS RELL1 RESF1 RNF168 RNF181 RNF207 RPL38 RPL39 RPL41 RPL9 RPRD2 RPS12 RPS27 RPS28 RPS6 RUSF1 SAR1B SBNO2 SCAF4 SCAMP2 SCAMP4 SDE2 SDK2 SEC11C SELENOK SELENOO SERPINF1 SETBP1 SF3A2 SH3BGRL3 SH3BP4 SH3GL1 SH3PXD2A SHC1 SHROOM1 SIX5 SKI SLAMF6 SLC12A2 SLC22A17 SLC25A1 SLC25A19 SLC35A4 SLC35H1 SLC4A2 SLC9A1 SMAD1 SMAD5 SMARCB1 SMCR8 SMTN SNAP47 SOCS7 SOS1 SPAG4 SPNS1 SPOCK1 SPRED2 SPRY2 SPRY4 SPSB1 SRA1 SRRM2 SRXN1 SSBP3 SSR1 STAMBP STK25 STK35 SUSD2 SVIP SYDE1 TADA2B TAF1 TBC1D14 TBC1D20 TBX3 TEAD3 TECR TET3 TFAP2A TGFB1I1 THBS1 THY1 THYN1 TIMP1 TMEM214 TMEM223 TMEM256 TMEM33 TMEM69 TMOD3 TNC TNRC18 TNRC6A TNRC6B TNS4 TOR1B TPCN1 TPM1 TPM2 TRAM2 TRAPPC1 TRIP10 TRIP12 TSLIG3B TTC17 TTI1 TUBB4B TUBG1 TYROBP UBE2G1 UBE2R2 UBR3 ULK3 URGCP USP21 USP31 USP40 USP42 USP8 VARS1 VDAC1 VPS29 VPS35L VPS37C VRK2 WDR26 WDR5 WDR81 WDR90 WFDC1 XRN2 XYLT1 YAP1 YPEL3 ZBED3 ZBTB4 ZBTB7A ZBTB7B ZC3H18 ZCCHC17 ZFP3 ZFP62 ZFPM1 ZFYVE1 ZKSCAN1 ZMYM6 ZNF101 ZNF12 ZNF317 ZNF362 ZNF423 ZNF462 ZNF503 ZNF518B ZNF618 ZNF689 ZNF704 ZNF721 ZNF746 ZNF777 ZNRF3
Column: mmc5.xlsx-Spl_Table_5_breast_basal_adjuva-Genesymbol
Caption: Supplementary data 5

Genes (655): ABAT ABCC10 ABCC4 ABCD1 ABHD18 ACADVL ACOT13 ACOT7 ACOT9 ACOX2 ACSF2 ACTL6A ACTR3B ADAM17 ADAMDEC1 ADAT1 ADCY1 ADCY6 ADCY7 ADCY9 ADIRF ADM AFF1 AGTPBP1 AIM2 AIMP2 AKR1B10 ALDH3A2 ANP32E ANXA9 AP1M1 AP5Z1 APH1B APOBEC3B APOC1 AREG ARF3 ARFGAP2 ARFIP2 ARHGAP32 ARPC2 ART3 ASAP2 ASF1B ASNS ASPM ATP1B3 ATP2C1 ATP5MC2 AUNIP AURKA AZI2 B3GNT3 B4GALT5 BAG2 BBIP1 BBS4 BCAM BCL11A BIRC5 BLM BLTP2 BMERB1 BMP6 BMS1 BORA BPGM BRCA1 BRCA2 BSPRY BTBD2 BTD BTG2 BTG3 BUB1 BUB1B C11orf24 C1orf174 C5orf15 CA12 CALB2 CAMK2N1 CANT1 CAPZA1 CASC3 CASP2 CASP6 CBR4 CBY1 CCDC170 CCNA2 CCNB2 CCNE1 CCNE2 CCNI CCR1 CCR7 CD151 CD80 CDC123 CDC20 CDC25B CDC25C CDC50B CDC6 CDC7 CDCA7 CDK2AP1 CDKN2C CENPA CENPF CENPK CENPN CENPW CEP170 CEP55 CERS4 CGGBP1 CHAF1A CHFR CHMP2A CHMP6 CHPT1 CIAPIN1 CIDEB CIITA CIRBP CITED1 CKS1B CKS2 CLBA1 CLEC7A CLP1 CLSTN2 CMC2 COG4 COG7 COPZ1 COQ4 COX6C CRABP1 CRIP1 CRIP2 CRNKL1 CRYM CSNK1D CSPG5 CSRNP1 CTDSP1 CTDSPL CTSL CTSO CTSV CUEDC2 CXCR4 CYB5A DALRD3 DAPK1 DCPH1 DCTD DDX19A DDX50 DEAF1 DENND2D DHRS2 DKC1 DLGAP5 DLX5 DNA2 DNAJB4 DNAJC2 DNMT3B DROSHA DSCC1 DSTN DUOX1 DUSP16 DUSP5 DUSP9 DZIP1 E2F3 EAPP ECHS1 ECI1 ECI2 ECT2 EEF2 EEIG1 EFHD1 EIF3F EIF4EBP1 ELF4 ELOVL2 ELOVL5 EML2 EN1 EPYC ERBB2 ERBB4 ERP29 ERRFI1 ESPL1 ESR1 ETS2 EVA1B EVL EXO1 EZH2 FA2H FAAH FABP5 FAH FAM174B FAM216A FANCA FANCF FANCI FBL FBP1 FBXL2 FBXO30 FBXO5 FHOD1 FIS1 FLI1 FLNB FMO5 FOXA1 GABRE GALNS GALNT7 GART GATA3 GBP1 GINS1 GINS4 GLOD4 GLUD1 GMNN GMPR2 GMPS GNG12 GNPTAB GOLM1 GOLPH3L GPD1L GPSM2 GREB1 GRHPR GSDMD GSDME GSTZ1 GTPBP2 GTPBP4 H2BC21 HAUS7 HDAC6 HEBP1 HERC5 HIF1A HIP1 HJURP HK1 HMGCL HMMR HMOX1 HNRNPDL HPN HSPA2 IFI16 IFI44L IFIH1 IFIT1 IFT122 IFT46 IGBP1 IGFBP2 IL6ST IMP3 IMPDH2 INA INAVA INPP4B INPP5J INTS12 IQCB1 IQCK IRX5 ISG15 ITGA5 JRKL KARS1 KATNA1 KATNB1 KCNE4 KHNYN KIF11 KIF13B KIF15 KIF18B KIF20A KIF2C KIF4A KIFC1 KLF11 KLHDC2 KLHL20 KNTC1 KRT18 KRT38 LAD1 LAPTM4B LBR LCP2 LMAN2L LMNB1 LPIN1 LRBA LRIG1 LRP12 LRR1 LRRC8D LSG1 LYN MAB21L4 MAD2L1 MAGED2 MAOA MAOB MAP2K4 MAP4K4 MARF1 MCCC2 MCM3 MCM4 ME1 MEGF9 MELK MERTK MGST2 MIGA2 MIS18A MKI67 MLPH MMP12 MOAP1 MOSPD1 MPDU1 MPG MPST MREG MRPS17 MRPS35 MRTFB MTFR2 MTPAP MUS81 MUTYH MX1 MX2 MYB MYBL2 MYG1 MYO10 MYO5C MZT2A NAA40 NAPA NAT1 NDC80 NDUFC1 NEK2 NETO2 NHERF1 NINJ1 NME3 NME5 NOP2 NOP53 NOP56 NPDC1 NPRL2 NPY1R NSDHL NT5C2 NUDT9 NUMA1 NUP205 NUP42 NUSAP1 OAS1 OAS3 OASL OIP5 ORC6 OTUD1 OXLD1 P2RX4 P4HTM PARP12 PARP3 PBK PCBD1 PCNA PCNT PCSK6 PDCD4 PDCD6IP PDCL PDHA1 PDSS1 PEX11A PFKP PGBD5 PGRMC2 PHB1 PHGDH PIGN PIMREG PIR PKMYT1 PLA2G7 PLAGL1 PLAUR PLEKHF2 PLIN2 PLK1 PLOD1 PLSCR1 PLXNB1 PNKP PNPLA4 PODNL1 PPARD PPP1R26 PPP2R2A PRAME PRKAB1 PRKX PRNP PRR11 PRR14L PRRC2B PRRG1 PSIP1 PSMD12 PSMG1 PSRC1 PTDSS2 PTGER3 PTPA PTS PUM3 PWP1 QDPR R3HDM1 RAB17 RAB29 RAB2B RACGAP1 RACK1 RAD51AP1 RALGPS2 RANGRF RARB RASAL1 RASSF7 RBM28 RC3H2 RCOR3 RDH13 REC8 REEP5 RFC4 RHOB RHOC RIC8A RIOK3 RMND1 RMND5B RNF103 RNF24 RNF8 ROGDI RPL13A RPL14 RPL15 RPL18 RPL22 RPL29 RPL3 RPP40 RPS13 RPS9 RRAGD RRM2 RRP1 RRP1B RUNX1 RYR1 S100P SAMHD1 SART1 SATB1 SCAMP4 SCCPDH SCGB1D2 SCUBE2 SDC4 SELENOI SEMA3C SENP5 SERPINA3 SERPINA5 SERTAD1 SF3B3 SH3BGRL SH3BP4 SHMT2 SIAH1 SIAH2 SIGIRR SIRT7 SIX2 SKP2 SLA SLC12A5 SLC1A3 SLC24A1 SLC25A13 SLC38A7 SLC39A10 SLC39A6 SLC39A8 SLC43A3 SLC44A4 SLC7A5 SLC7A6 SLC7A8 SLC9A6 SMC4 SMYD2 SNRPC SNX3 SOX11 SP140 SP3 SPAG5 SPAG7 SPATS2L SPECC1L SPP1 SPR SRPK1 SRSF5 SRSF7 STARD13 STC2 STIL STK32B STK38 SYBU SYNGR2 TACC3 TAF11 TAF4 TAF5 TAGLN2 TARS1 TBC1D12 TBC1D31 TBC1D9 TBCB TBPL1 TCEAL1 TDO2 TESMIN TEX10 TEX30 TFF1 TFF3 TGFA THTPA TLE1 TLE4 TLE5 TLR1 TLR2 TMBIM6 TMEM106A TMEM131L TMEM158 TMEM51 TMEM62 TMEM74B TMEM9B TMSB10 TMSB15A TNR TOP2A TP53I11 TPBG TRIM26 TRIP13 TROAP TRPS1 TSC22D3 TSG101 TTC13 TTC19 TTC39A TTF2 TTK TUBB TUBB6 TXNRD1 TXNRD2 UBAP2L UBE2C UBE2I UCHL1 UGCG UNC119B USPL1 UST UTP11 UTP20 VAV3 VEGFC VEZF1 VLDLR WARS1 WDR12 WDR3 WDR62 WDR73 WDR83OS XAF1 XBP1 XPNPEP1 XPO5 XRCC2 XRCC5 XYLT2 YBX1 YIPF1 YWHAQ ZDHHC13 ZER1 ZMYM2 ZMYND11 ZNF518B ZNF93 ZPR1 ZWINT
Column: mmc1.xlsx-Spl_Table_1_breast_er__her2-_ch-Genesymbol
Caption: Supplementary data 1

Paper: PMC8339292
